Paper: PMC7330040 (part 2 of 2)
Gene lists read by software from the paper's tables and supplementary files (Rummagene). Names were converted to human gene symbols, whatever the organism studied; row order is not kept.

Column: 41598_2020_67842_MOESM1_ESM.xlsx-S7-Unnamed_2
Caption: Instability (MSI) status of the patients in our cohort were summarized in Supplementary Table **S1**  Supplementary Tables
Genes (265): FGD2 NXPE3 CD69 NKG7 JAK3 ZAP70 DOCK8 SAMHD1 ARHGAP15 HLA-DOB CCL5 CALHM6 TRG IGFLR1 CCR7 SFMBT2 H2BC5 CST7 IRF4 MEI1 RASGRP1 CFP APOBEC3G MAP4K1 PRKCB APOL3 GIMAP8 SAMD9 PYHIN1 EOMES PIK3CG SP140 RCSD1 FCRL3 CTLA4 TAGAP WDR7 IL2RB EBI3 JCHAIN ITGAL GGTA1 CCR4 CD48 IL7R MZB1 FCMR LAX1 ANKRD44 ARHGAP30 AP1M2 CXCL9 LY9 PDCD1 P2RX1 LPXN SPOCK2 FGL2 HBB POU2AF1 SCIMP IGL MMP25 CDC34 CD3D PARP15 C16orf54 GZMH IL18R1 BIN2 TMEM156 THEMIS CD8B LIMD2 SMAP2 TRANK1 TNFRSF18 ITK P2RY13 EVL PLD4 MFNG ENPP2 SH2D1A REG1A CYTIP IRAG2 NAIP PTPRC APOBEC3D CYSLTR1 HBA1 GPR174 DIS3L2 ITM2A DOCK10 SLC8A1 NLRP1 PLA2G2D INPP4A ABCA8 CARD8 HACL2 PTPN22 CD209 P2RY8 RAC2 FAM78A RIPOR2 GAPT GIMAP7 ITGB7 SNN ICOS IGK SLA2 HERPUD1 PPP3CC PTPN7 PRDM1 GZMA CORO1A ACAP1 IL10RA CSF2RB DERL3 CXCR6 FLI1 CD3E LAG3 CXCL13 WDFY4 SIT1 CPNE5 GRAP2 UBASH3A APH1B CCL22 PLCG2 GZMK LAT CCDC69 IL6ST RGS18 ARHGEF6 SLFN12 IL16 CD96 CD3G PTPRCAP ADAMDEC1 GBP2 TRAF3IP3 LIFR PRF1 STOM MPEG1 LTB ATP8B4 JAML CCR5 IL12RB1 CYLD CD1C KLRB1 SIRPG FGD3 CD79B RHOH GLIPR1 SIGLEC10 PRKCH KCNMA1 TRB S1PR4 LRRK2 GBP4 GNG2 LRRC8C CTSW TRA COL4A4 TIGIT FCRL5 TMEM141 IL21R P2RY10 TBC1D10C IRX2 ARSB MS4A1 CD79A CD8A IL6R CHST2 SLAMF6 RASAL3 GNLY SASH3 IKZF3 CD7 ABI3 ST3GAL5 GPR171 CD27 TRAT1 HLA-DQA1 CD38 GBP5 NUGGC HHEX RASSF5 IGH CLEC2D TESPA1 CD180 GIMAP6 SYTL3 CD22 GIMAP4 GATA3 CCL19 PPP1R16B CD6 ADCY7 MDFIC IL2RA KLRD1 DRAM1 AGAP2 CD52 SERPINB9 MAN1C1 RUNX3 STAT4 HBA2 SLFN13 CLIC2 CD2 NLRC3 CD247 ARHGAP9 GAB3 RNASE6 SYNE1 PIM2 MEF2A ARHGDIB WIPF1 CLEC10A GPR34 TENT5C IKZF1 RORA ITGA4 SLAMF7 LAMP3 KLHL6 SELP MMRN1 CIITA CD28 CCR2 CPVL TNFRSF9

Column: 41598_2020_67842_MOESM1_ESM.xlsx-S7-Unnamed_3
Caption: Instability (MSI) status of the patients in our cohort were summarized in Supplementary Table **S1**  Supplementary Tables
Genes (60): BTN3A3 HLA-C IFIT3 CD274 BIRC3 PLAAT4 PARP9 IFI6 B2M MX2 RAP2B BATF2 LAP3 IFI27 IFIT2 MYH7B TIMP4 OAS2 MX1 IRF1 BTN3A1 DDX60 IFIH1 HLA-B IDO1 STAT1 TNFAIP8 TRIM22 OASL OAS3 HLA-E APOL1 IFI44L CXCL10 WARS1 UBD HERC6 IFIT1 HLA-F SPTBN2 GBP1 IFI16 RSAD2 APOL6 CTSC RIGI USP18 UBE2L6 HLA-A SAMD9L CXCL11 CCL25 EPSTI1 CMPK2 ISG15 APOL2 XAF1 PARP14 IFI44 OR2I1

Column: 41598_2020_67842_MOESM1_ESM.xlsx-S7-Unnamed_4
Caption: Instability (MSI) status of the patients in our cohort were summarized in Supplementary Table **S1**  Supplementary Tables
Genes (27): FCGR3B PDE4B FPR2 CXCL8 TNFAIP6 KCNJ15 CCL3L1 HCAR2 OSM G0S2 BCL2A1 IL1RN CD300E ADGRG3 CXCR2 SOD2 SOCS3 HCAR3 S100A8 CSF3R CLEC4E PROK2 S100A12 S100A9 REG1B CXCR1 MEFV

Column: 41598_2020_67842_MOESM1_ESM.xlsx-S7-Unnamed_5
Caption: Instability (MSI) status of the patients in our cohort were summarized in Supplementary Table **S1**  Supplementary Tables
Genes (81): FOXF1 FBN2 ACVRL1 WNT5A GNAO1 SAMD11 RAMP3 TNFSF11 SPARCL1 NSG1 FAT4 CLMP COL12A1 NKX2-3 F2RL2 ACKR1 FGFR1 CAV1 NEGR1 TMEM158 EFCC1 PTGFR APOD MAB21L2 GLT8D2 IL24 RIPOR3 SHISAL1 SORCS2 CH25H ACTG2 TMTC1 BDKRB2 IGDCC4 BMP5 P2RY14 CXCL14 ARHGAP28 CTSK COL7A1 ELN VWF DIO2 MMP2 ANK2 VIP EMID1 LSAMP SLCO2A1 FOXF2 DES FGF7 EPYC FHL5 TCF21 VAT1L FBLN1 LRRC15 LRRN4CL SFRP2 LHX6 SDK1 IL13RA2 FADS1 ASB2 TRPC6 TSPAN11 MFAP5 ZNF521 PKIG CHN1 ITIH5 CHRNA3 CHRDL1 IL11 PDPN NCAM1 PCDH18 FILIP1L PDZD2 CCL11

Column: 41598_2020_67842_MOESM1_ESM.xlsx-S7-Unnamed_7
Caption: Instability (MSI) status of the patients in our cohort were summarized in Supplementary Table **S1**  Supplementary Tables
Genes (33): VEGFB USP3 HNRNPDL INTS7 TSFM UBE2N SRRM3 ITGB5 KANSL2 ARHGAP23 KRABD3 NUP107 NDUFA12 NR2C1 ZNF664 NHERF2 EVA1B LSM1 CHPF SLC39A13 CEP83 ANAPC5 SNRPF CCNT1 MAPKAPK5 LRPPRC HCFC1R1 GALNS PHF1 ANAPC7 RNF34 UBTD1 RIPOR1

Column: 41598_2020_67842_MOESM1_ESM.xlsx-S7-Unnamed_8
Caption: Instability (MSI) status of the patients in our cohort were summarized in Supplementary Table **S1**  Supplementary Tables
Genes (25): RGS7BP CD300LB FGF1 BMP6 GABRD GHR ADGRD1 RNF180 KCNA3 LRRN2 CHRNA1 MAPK11 SYNGR1 TSPYL5 CORO2B GCNT2 HEY2 PALM2AKAP2 SLAMF1 BACH2 TMEM273 CILP2 PIK3CD VASH1 AR

Column: 41598_2020_67842_MOESM1_ESM.xlsx-S7-Unnamed_9
Caption: Instability (MSI) status of the patients in our cohort were summarized in Supplementary Table **S1**  Supplementary Tables
Genes (15): USP9Y ZFY POU6F2 DDX3Y PLPBP SPRR1B KDM5D RPS4Y1 NLGN4Y ASH2L EIF1AY BRF2 H2AC6 UTY HOXB8

Column: 41598_2020_67842_MOESM1_ESM.xlsx-S7-Unnamed_10
Caption: Instability (MSI) status of the patients in our cohort were summarized in Supplementary Table **S1**  Supplementary Tables
Genes (39): CCDC25 CHMP7 PCM1 TNKS POFUT3 LEPROTL1 ERI1 R3HCC1 CNOT7 TRIM35 ESCO2 INTS10 TNFRSF10A PPP2R2A CDCA2 ENTPD4 BIN3 LONRF1 MCPH1 XPO7 FDFT1 SH2D4A CCAR2 GSR FBXO25 KIF13B VPS37A AGPAT5 MTUS1 INTS9 POLR3D NEIL2 PBK ELP3 TNFRSF10B DCTN6 TTI2 GTF2E2 PPP2CB

Column: 41598_2020_67842_MOESM1_ESM.xlsx-S7-Unnamed_11
Caption: Instability (MSI) status of the patients in our cohort were summarized in Supplementary Table **S1**  Supplementary Tables
Genes (76): SGPP1 CDH6 FAM221A FICD DTX1 TMEM229B TUBA8 CAP2 ZNF671 WDR25 ZNF85 TUSC3 C1orf54 CDKL1 KCNK1 ANKAR PALMD ZNF487 POPDC1 BTBD8 FGF11 ZNF438 AQP11 ZNF658 CENPP LCA5 TMEM86A OR51E1 CBR3 CD1D ZBP1 POPDC2 TRMT44 CADM1 SLC30A4 CDKL3 LONRF3 CHST1 CTAGE8 SRPX FHAD1 BEND7 MPZ POU2AF3 C22orf23 CSTA ACOT4 FUT3 IL15RA C9orf85 TTC32 KIAA1614 LIMCH1 LYL1 CAMK4 MINAR1 ANKRD18A ANKRD6 CYP2U1 ETV7 ZNF846 C3orf18 ZNF121 RARB ST7 CLEC1A TMEM106A PDE7B GFOD1 EID2 THNSL2 FUT6 IDI2 ZNF383 FOLH1 PDE10A

Column: 41598_2020_67842_MOESM1_ESM.xlsx-S7-Unnamed_14
Caption: Instability (MSI) status of the patients in our cohort were summarized in Supplementary Table **S1**  Supplementary Tables
Genes (19): L2HGDH MARK3 PPP4R3A WDHD1 SUPT16H EIF2S1 RTRAF MAPK1IP1L MIS18BP1 POLE2 CDKN3 MTHFD1 WDR20 FKBP3 ERH CDCA4 LRR1 ZNF410 BAG5

Column: 41598_2020_67842_MOESM1_ESM.xlsx-S7-Unnamed_15
Caption: Instability (MSI) status of the patients in our cohort were summarized in Supplementary Table **S1**  Supplementary Tables
Genes (291): MTBP EZH2 PCLAF CENPH IDS DEPDC1B CHEK2 KIF18B TACC3 ANLN PA2G4 CKS1B NCAPG PRMT2 CCNA2 PIMREG E2F1 RGCC UMPS CSTF3 FANCI GTSE1 CHEK1 CENPN GINS3 EIF4E BUB1 CDC25C CENPE BRIP1 UNG CENPA PRIM1 PSMC3IP RUMY1 SKA2 EXO1 CCT2 CHAF1A RTKN2 CENPM CCNE1 GNPTG PTCD3 NCAPD3 SLC27A1 AURKA HJURP KIF15 CEP55 NUP50 CKS2 SPDL1 AZIN2 POLA2 TRIM15 PLK4 CENPI CEP152 NEMP1 CENPO PNP BUB1B FIGNL1 MCM6 ESPL1 NASP CHAF1B RFC3 KIF20A SNRNP25 FIRRM NOLC1 HELLS CCNB1 TIPIN ATAD2 CCDC77 METAP1 SRSF1 PAICS UBE2T LMNB1 SMC2 PTTG1 GEN1 GRN SHCBP1 SMC4 IQGAP3 KIFC1 HNRNPF KIF11 PRC1 NUP54 ASPM DSCC1 NDC80 CENPK PIK3IP1 XRCC2 NCAPH CDC6 SKA1 CENPU BARD1 KNSTRN LYAR SGO2 ASF1B C4orf46 STIL PLK1 ORC6 MELK TRIP13 VAT1 KPNA2 SASS6 CENPL ZBTB4 PGAM5 HAUS8 GINS2 RAD54B LIN9 FOXM1 RAD51 POC1A TIMELESS PRR11 NSD2 MPHOSPH9 TCF19 SLC35G1 EME1 RRM2 KIF18A LMNB2 CDC7 NUF2 THOP1 TUBA1B POLD3 UHRF1 MCMBP KIF23 PARPBP TYMS RAD18 SPAG5 MRPL16 SACK1D RANBP1 DNA2 FH FAM111B TPX2 SUPV3L1 GRPEL1 KNTC1 MCM3 ARHGAP11A CDCA8 RASA3 MASTL AURKB KIF14 NEIL3 RFC5 CCNF DIAPH3 FANCA DTL CCNE2 MTPAP BRCA2 WDR76 HASPIN POLQ MMS22L HMMR TROAP AUNIP SPC24 CDK1 VAMP2 SPC25 SNRPA1 ECT2 DNMT1 DNAJC9 NCAPG2 ZGRF1 TOPBP1 CDK2 RFC4 TOP2A MND1 GMNN TICRR NEK2 MAD2L1 GSTCD DBF4 CDC45 UBE2C CENPF KIF2C KIF4A FANCB HMGB2 DLGAP5 CCNB2 SRSF2 GAR1 MCM4 PBXIP1 SKA3 SGO1 PTPRD GTF2H3 BLM DHFR RRM1 ZWINT KNL1 OIP5 ZNF367 CDT1 FANCD2 CKAP2L MYBL2 RFWD3 CDC20 H2AZ1 FBXO32 FEN1 TTK NUSAP1 ARHGEF39 TAF5 BIRC5 NAA15 TK1 MTFR2 CDCA3 PDSS1 CEP78 SLBP CDCA5 DEPDC1 TMPO KIF20B MCM2 SORD POP1 FBXO5 RAD54L ZNF362 RACGAP1 DDIAS E2F8 CYB5R1 E2F7 CHRNA5 NUP37 RAD51AP1 MEGF6 RUMY4 ABCG1 ORC1 ELOVL6 MCM7 E2F2 TRA2B TUBA1C MKI67 CLSPN CCDC159 BRCA1 RAN ATAD5 RFC2 PPAT MCM10 YPEL3 CDC25A ZWILCH ERCC6L CIP2A

Column: 41598_2020_67842_MOESM1_ESM.xlsx-S7-Unnamed_16
Caption: Instability (MSI) status of the patients in our cohort were summarized in Supplementary Table **S1**  Supplementary Tables
Genes (169): ZC3H12A AADAC CXCL3 UGT2B10 AGXT CRP BHMT2 CFHR2 APOA1 GATM ADH1B COLEC11 AHSG AOX1 CPB2 MMP3 APCS PLG APOC3 SERPINA5 C8B ITIH3 AGTR1 CFHR5 MAT1A SYT12 SLC22A1 HP C8G CLDN10 ARG1 APOH LEAP2 HPR FGB ANXA10 APOA5 FMO3 CP CXCL2 CFHR3 CYP2C9 PROC MBL2 AKR1C1 MMP1 SAA1 HAPLN1 ABCB4 CYP4A11 PON1 CYP3A4 HPD RBP4 PON3 F7 COLEC10 C6 MT1E LBP SERPINA4 A1BG TM4SF4 FGG ADH4 SLCO1B1 CLU AMBP TF UGT2B7 SULT2A1 APOA2 TAT CYP8B1 UGT2B15 F9 ALDOB AGMO ITIH2 TTR HRG DUOX2 SERPINC1 SLC38A3 MT1G HAO1 SERPINA6 CXCL1 RGN CDO1 NPC1L1 TFR2 GSTA1 AKR1C4 DPYS FGA SLC13A5 MT1H CYP2D6 BAAT UGT2B4 MTTP FTCD ITIH1 CPS1 ASGR1 SERPINA1 C9 SERPIND1 ORM2 TRPA1 KNG1 CYP2E1 CRHBP C8A ACSM2A SERPINF2 BHMT CXCL5 CPN2 HPX CSF3 CREB3L3 SLC25A47 SLC10A1 GC FCN3 NR1H4 G6PC1 IGFBP1 SERPINA11 HOXD11 ADH1A KLKB1 GATA4 BCHE F2 PAH MST1 MASP2 APOB PRG4 APOM LIPC FGL1 CYP1A2 HSD17B13 C4BPA ANGPTL3 HABP2 CFHR1 ORM1 CYP2C8 C5 F5 SERPINA10 SAA2 MMP13 AFM SERPINA7 HPN SERPINA3 HOXD10 ALB SLC2A2 VTN CHL1 ASGR2 ITIH4

Column: 41598_2020_67842_MOESM1_ESM.xlsx-S7-Unnamed_17
Caption: Instability (MSI) status of the patients in our cohort were summarized in Supplementary Table **S1**  Supplementary Tables
Genes (31): ZCCHC3 NSFL1C ITPA MRPS26 ADISSP FASTKD5 PANK2 CSNK2A1 ZNF343 SRXN1 CENPB CRLS1 TRMT6 IDH3B AP5S1 SLC52A3 TBC1D20 PTPRA CDC25B TMEM230 STK35 DDRGK1 UBOX5 PSMF1 MAVS MCM8 PCNA FKBP1A SNRPB NOP56 VPS16

Column: 41598_2020_67842_MOESM1_ESM.xlsx-S7-Unnamed_18
Caption: Instability (MSI) status of the patients in our cohort were summarized in Supplementary Table **S1**  Supplementary Tables
Genes (5): MRPS12 RPS11 PSMD8 PLSCR4 RPL18

Column: 41598_2020_67842_MOESM1_ESM.xlsx-S7-Unnamed_19
Caption: Instability (MSI) status of the patients in our cohort were summarized in Supplementary Table **S1**  Supplementary Tables
Genes (25): HTATSF1 NKRF CETN2 YIPF6 FAM199X STEEP1 LAS1L HDAC8 NXT2 ZNF75D ZBTB33 XIAP UBE2A PDZD11 MMGT1 VMA21 CUL4B HMGB3 STAG2 APOOL PSMD10 MCTS1 C1GALT1C1 NSDHL TAF9B

Column: 41598_2020_67842_MOESM1_ESM.xlsx-S7-Unnamed_20
Caption: Instability (MSI) status of the patients in our cohort were summarized in Supplementary Table **S1**  Supplementary Tables
Genes (8): C8orf82 PUF60 ZNF707 MAF1 SHARPIN HSF1 SCRIB ZFTRAF1

Column: 41598_2020_67842_MOESM1_ESM.xlsx-S7-Unnamed_21
Caption: Instability (MSI) status of the patients in our cohort were summarized in Supplementary Table **S1**  Supplementary Tables
Genes (25): DDX27 ASXL1 SLC9A3 HOXB6 AAR2 FEZF1 ZSWIM1 DHX35 PHF20 TRPC4AP TTI1 STAU1 KIF3B HOXB3 POFUT1 PLAGL2 GRPR MOCS3 HM13 YTHDF1 DAPK1 CHMP4B MAGEB17 PDRG1 PRPF6

Column: 41598_2020_67842_MOESM1_ESM.xlsx-S7-Unnamed_23
Caption: Instability (MSI) status of the patients in our cohort were summarized in Supplementary Table **S1**  Supplementary Tables
Genes (8): HOXA11 HOXA7 HOXA13 HOXA3 HOXA2 HOXA5 HOXA9 HOXA10

Column: 41598_2020_67842_MOESM1_ESM.xlsx-S7-Unnamed_24
Caption: Instability (MSI) status of the patients in our cohort were summarized in Supplementary Table **S1**  Supplementary Tables
Genes (8): MTERF3 TERF1 INTS8 MRPL13 TBC1D31 OTUD6B CHMP4C TGS1

Column: 41598_2020_67842_MOESM1_ESM.xlsx-S7-Unnamed_25
Caption: Instability (MSI) status of the patients in our cohort were summarized in Supplementary Table **S1**  Supplementary Tables
Genes (30): UBAC2 MED4 KPNA3 COG3 SETDB2 CUL4A TUBGCP3 SAP18 CDC16 NAA16 VPS36 ALG5 ING1 ZC3H13 PDS5B COG6 TPP2 GTF2F2 CKAP2 GPALPP1 MRPS31 TGDS MTRF1 NDFIP2 TDRD3 TM9SF2 INTS6 SUCLA2 SUPT20H STK24
